Source: Rummagene, which extracts columns of genes from supplementary tables. Genes are given as human symbols even where the study used another organism, and not in the table's order.

Genes (6): FGF2, HGF, IDO1, IL10, LIF, MIF
Column: 8868909.f1.docx-0-Unnamed_0
Caption: Supplementary Table S1 describes the absolute concentrations of cytokines and growth factors  Click here for additional data file

Paper: PMC7607274
